Paper: PMC5362362
Gene lists read by software from the paper's tables and supplementary files (Rummagene). Names were converted to human gene symbols, whatever the organism studied; row order is not kept.

Column: NIHMS807719-supplement-Table_S2_S3.xlsx-Table_S3-Unnamed_1
Caption: defined variants of uncertain clinical significance (VUSs) in 19 dominantly inherited known CAKUT genes (**Table S2**)
Genes (14): ANOS1, BMP4, BMP7, CDC5L, CHD1L, DSTYK, EYA1, HNF1B, PAX2, RET, ROBO2, SALL1, SIX2, SIX5

Column: NIHMS807719-supplement-Table_S1.xlsx-Sheet1-Genes_with_SNVs
Caption: families and phenotypic details of subjects with CAKUT are summarized as Table 1 and **Table S1**
Genes (11): BMP7, CDC5L, CHD1L, DSTYK, EYA1, FOXP1, PAX2, ROBO2, SALL1, SIX5, TNXB
